Paper: PMC7255802
Source: Rummagene, which extracts columns of genes from supplementary tables. Genes are given as human symbols even where the study used another organism, and not in the table's order.

Column: elife-49178-supp2.xlsx-3_-_PC1_Neg_iRegulon_ChIP-seq-Transcription_factor
Caption: normalized enrichment score; # Targets, number of gene targets. Detailed results are provided in **Supplementary file 2**  iRegulon cis-regulatory analysis.Related to Figure 2B and Figure 3F
Genes (9): E2F1 SIN3A TFDP1 E2F4 E2F7 SREBF1 SREBF2 KAT2A FOXM1
